Gene lists read by software from the paper's tables and supplementary files (Rummagene). Names were converted to human gene symbols, whatever the organism studied; row order is not kept.

Genes (23): CDKN2A IDH3G CS DLD ACO2 IDH3B ACO1 PDHB IDH1 DLAT SDHA ACLY MDH1 GLS FDX1 MTF1 DLST PCK1 PDHA1 SDHC LIPT1 PCK2 OGDHL
Column: DataSheet_1.xlsx-COX_23gene-id
Caption: The names of the repository/repositories and accession number(s) can be found in the article/ **Supplementary Material**  Click here for additional data file

Genes (8): IDH1 CDKN2A OGDHL LIPT1 IDH3B GLS IDH3G DLAT
Column: DataSheet_1.xlsx-lasso_8gene-lasso_coef
Caption: The names of the repository/repositories and accession number(s) can be found in the article/ **Supplementary Material**  Click here for additional data file

Paper: PMC9619237
